Paper: PMC13799505
Gene lists read by software from the paper's tables and supplementary files (Rummagene). Names were converted to human gene symbols, whatever the organism studied; row order is not kept.

Column: v1.xml-Table_4-Factors
Genes (8): AXL, CD274, HGF, IDO1, IL10, IL6, NGF, VEGFA
